Paper: PMC6710402
Gene lists read by software from the paper's tables and supplementary files (Rummagene). Names were converted to human gene symbols, whatever the organism studied; row order is not kept.

Column: fncel-13-00358.nxml--Search_on_gene_name
Caption: Kv1.3, Kv1.2, Kv2.1, etc., and neglects many others (e.g., Kv1.7, Kv1.8, Kv6.x, Kv9.x, Kv12.x; **Table 1**)  Number of publications on Kv channels in PubMed as of January 2019 (after search by gene names and/or protein names)GeneKCNQ1KCNH2KCNA5KCNA1KCNA3KCNA2KCNB1KCNQ2KCND2KCND3KCNA4KCNH6KCNQ3KCNH1KCNC1KCNQ4KCNQ5KCNC4KCNA6KCNC3KCNB2KCNC2KCND1KCNV2KCNS3KCNH7KCNH5KCNA7KCNS1KCNF1KCNG3KCNH3KCNV1KCNH4KCNG1KCNG4KCNA10KCNH8KCNG2KCNS2
Genes (40): KCNA1, KCNA10, KCNA2, KCNA3, KCNA4, KCNA5, KCNA6, KCNA7, KCNB1, KCNB2, KCNC1, KCNC2, KCNC3, KCNC4, KCND1, KCND2, KCND3, KCNF1, KCNG1, KCNG2, KCNG3, KCNG4, KCNH1, KCNH2, KCNH3, KCNH4, KCNH5, KCNH6, KCNH7, KCNH8, KCNQ1, KCNQ2, KCNQ3, KCNQ4, KCNQ5, KCNS1, KCNS2, KCNS3, KCNV1, KCNV2

Column: Table_3.xlsx-Transcriptome-Table_S3_Transcriptome_analysis_of_the_three_host_cell_lines_related_to_Figures_S4_and_9
Caption: al., 1996. According to transcriptomic data, KCNE subunits are not expressed in CHO cells (**Table S3**)  Click here for additional data file
Genes (178): AKAP1, AKAP10, AKAP11, AKAP12, AKAP13, AKAP3, AKAP5, AKAP6, AKAP7, AKAP8, AKAP9, CACNA1A, CACNA1B, CACNA1C, CACNA1D, CACNA1E, CACNA1F, CACNA1G, CACNA1H, CACNA1I, CACNA1S, CATSPER1, CATSPER2, CATSPER3, CATSPER4, CNGA1, CNGA2, CNGA3, CNGA4, CNGB1, CNGB3, HCN1, HCN2, HCN3, HCN4, HSP90AB1, HVCN1, KCNA1, KCNA10, KCNA2, KCNA3, KCNA4, KCNA5, KCNA6, KCNA7, KCNAB1, KCNAB2, KCNAB3, KCNB1, KCNB2, KCNC1, KCNC2, KCNC3, KCNC4, KCND1, KCND2, KCND3, KCNE1, KCNE2, KCNE3, KCNE4, KCNE5, KCNF1, KCNG1, KCNG2, KCNG3, KCNG4, KCNH1, KCNH2, KCNH3, KCNH4, KCNH5, KCNH6, KCNH7, KCNH8, KCNIP1, KCNIP2, KCNIP3, KCNIP4, KCNJ1, KCNJ10, KCNJ11, KCNJ12, KCNJ13, KCNJ14, KCNJ15, KCNJ16, KCNJ18, KCNJ2, KCNJ3, KCNJ4, KCNJ5, KCNJ6, KCNJ8, KCNJ9, KCNK1, KCNK10, KCNK12, KCNK13, KCNK15, KCNK16, KCNK17, KCNK18, KCNK2, KCNK3, KCNK4, KCNK5, KCNK6, KCNK7, KCNK9, KCNMA1, KCNN1, KCNN2, KCNN3, KCNN4, KCNQ1, KCNQ2, KCNQ3, KCNQ4, KCNQ5, KCNS1, KCNS2, KCNS3, KCNT1, KCNT2, KCNU1, KCNV1, KCNV2, MCOLN1, MCOLN2, MCOLN3, PALM2AKAP2, PIAS3, PKD1, PKD2, PKD2L1, PKD2L2, SCN10A, SCN11A, SCN1A, SCN1B, SCN2A, SCN2B, SCN3A, SCN3B, SCN4A, SCN5A, SCN7A, SCN8A, SCN9A, TPCN1, TPCN2, TRPA1, TRPC1, TRPC3, TRPC4, TRPC5, TRPC6, TRPC7, TRPM1, TRPM2, TRPM3, TRPM4, TRPM5, TRPM6, TRPM7, TRPM8, TRPV1, TRPV2, TRPV3, TRPV4, TRPV5, TRPV6, YWHAB, YWHAE, YWHAH, YWHAQ, YWHAZ
